Paper: PMC8081993
Source: Rummagene, which extracts columns of genes from supplementary tables. Genes are given as human symbols even where the study used another organism, and not in the table's order.

Column: mmc5.docx-0-Transcription_factor
Caption: Multimedia component 5
Genes (18): AR, ATF1, ATF3, CREB1, E2F1, EBF1, EFNA2, FOXP3, GATA1, IRF1, LEF1, SRY, STAT4, STAT5A, TEAD2, VDR, XBP1, YY1
